Paper: PMC8271113
Gene lists read by software from the paper's tables and supplementary files (Rummagene). Names were converted to human gene symbols, whatever the organism studied; row order is not kept.

Column: mmc2.xlsx-Sheet1-Unnamed_1
Caption: vs AMA comparisons, with 346 transcripts differentially expressed in the YMA vs AMA comparison (**Table S1**)  Table S1. Comparison between YMA vs AMA and IMA vs AMA differentially expressed (DE) protein-coding transcripts identified using a generalized linear model (GLM),related to Figure 2
Genes (67): ACSL6, ADORA2B, ANXA2, ARGFX, BIK, CACNB3, CACYBP, CASQ1, CCPG1, CDKN3, CHST12, CPT1B, CRELD1, CYP11A1, DIS3L, EEIG2, FAHD1, FBXL20, FGF13, GAGE12C, GAGE12D, GAGE12E, GAGE12F, GAGE12G, GLUL, GOLGA7B, HNF4A, HSD17B1, HVCN1, IFT22, IL6R, IRGQ, LRRFIP1, MAP7D3, MCL1, MDH1, MGLL, MTFR1, MTMR14, NEK6, NETO2, NHSL2, NPHP1, NR3C1, OPTN, PABIR3, PALLD, PDCD2, PRAMEF5, PSMA5, PWWP2B, RPL9, SAMD8, SLC35E4, SPATA2, SPINK5, SPSB2, SUN3, SYT14, TBC1D23, TENT4A, TKT, TLE5, TMEM51, TNFRSF8, TTC39B, USP16

Column: mmc2.xlsx-Sheet1-Unnamed_3
Genes (66): ABCG2, ACAT2, ANXA2, ATP6V1B1, BTRC, CCDC148, CCPG1, CDKN3, CPT1B, CYC1, DEPTOR, DIS3L, ECHS1, FAAH, FAM219B, FAM234A, FDFT1, FGF13, FNIP2, FOXO1, GLUD1, GLUL, GPR176, HNF4A, HSD17B1, HSH2D, HVCN1, IFT22, LARP1B, LHX2, LRRFIP1, MDH1, MDH2, MFSD2A, MGLL, MSH5, MVD, NLRP11, PDCD2, PLPP1, PLPP2, PSMA5, QPRT, RAB3D, RALGPS2, RASGEF1A, S1PR3, SDR16C5, SFTPD, SLC25A12, SPSB2, SUN3, SYT14, TAGLN2, TIPIN, TKT, TMEFF1, TMEM51, TNFRSF8, TNFSF9, TRIP6, TSPAN15, UBB, UBE2T, WNT7A, ZNF711

Column: mmc2.xlsx-Sheet1-Unnamed_5
Genes (99): ACAT2, ACSL6, AKIRIN2, ANKRD55, ARL8B, ATP2A2, BTRC, CACHD1, CACYBP, CCDC148, CCPG1, CHCHD1, CHST12, CPT1B, CRELD1, CTTNBP2, DIS3L, EXOSC6, F2RL1, FAM174B, FAM219B, FAM234A, FBXL20, FEM1B, FGF13, FNBP1, FNIP2, GATA6, GDPD3, GJB5, GLUD1, GPCPD1, GPR176, HDGFL1, HNF4A, HSD17B7, HVCN1, IFT22, LARP1B, LDLRAP1, LETM1, MAP7D3, MCL1, MDH1, MDH2, MGLL, MSH5, MTFR1, MTMR14, MTNAP1, MYCL, NANS, NATD1, NEFL, NEK6, NETO2, NLRP11, NPHP1, OAF, OPTN, PDCD2, PLPP1, PLPP2, PRICKLE1, PWWP2B, QPRT, RAB20, RAB40B, RALGPS2, RASGEF1A, SAMD8, SDF4, SDR16C5, SPATA2, SPINK5, SPSB2, ST3GAL2, SUN3, SYT14, TANC2, TBC1D23, TENT4A, TENT5B, TIPIN, TLE5, TMEM256, TMEM51, TSPAN15, TTC39B, UBB, UBE2T, UFC1, ULK2, USP16, WNT6, YBX2, YIPF4, ZNF490, ZNF711

Column: mmc2.xlsx-Sheet1-Unnamed_7
Genes (44): ACKR2, ANP32E, ANXA8, ANXA8L1, BAK1, CA12, CCDC141, CCDC3, CD24, CDK6, DAB2, DBI, DGUOK, DPF3, DYSF, FABP3, FDPS, GATA2, GOSR1, GPX4, HMGCS1, IBTK, IFT25, LY9, MFSD2A, NCMAP, NDRG2, NR2F2, PALLD, PI4KB, PIM1, PLAC8, PRICKLE1, PTGR1, SLC1A3, SLC25A1, SLC6A8, TMPRSS2, TRAF3IP2, UBE2L3, UBE4B, USP7, WLS, ZFAND5

Column: mmc2.xlsx-Sheet1-Unnamed_9
Genes (75): ANP32E, ARHGAP10, ARL11, BRAP, CA12, CALD1, CCDC3, CD24, CDYL2, DAB2, DBI, DEPTOR, DGUOK, DPF3, DYSF, EDARADD, EPPK1, FABP3, FABP5, FDPS, FRAT2, GAB2, GABARAPL1, GALNT10, GATA2, GOSR1, GPX4, HINT1, HMGCS1, HSPB8, IBTK, IFITM1, IFITM2, IFITM3, IFT25, JCAD, JMY, KHDRBS3, KLHL11, LCP1, LRP2, LY9, MFSD2A, MYL7, NDRG2, NR2F2, ODAM, PALLD, PEBP1, PI4KB, PIM1, PLAC8, PLEKHF1, POGLUT3, PRDX2, RAB31, RAB3B, RASSF2, RGCC, RGS13, SLC1A3, SLC25A1, SLC6A8, SNTB1, STARD10, TMEM54, TMPRSS2, TRAF3IP2, TRIML1, UBE2L3, UBE4B, USP7, WLS, XAGE2, ZFAND5

Column: mmc2.xlsx-Sheet1-Unnamed_11
Genes (28): ADM, BABAM1, CALD1, CCDC141, CFAP92, DESI1, DPF3, EOLA1, FBXO44, FIGN, KCNK1, KDM7A, LYPLAL1, MKRN1, NR2F2, RGS16, RUFY1, SERF1A, SERF1B, SLC4A1AP, SOCS1, TMEM14B, TMPRSS13, TTC3, TTN, USF1, ZNF440, ZNF592

Column: mmc6.xlsx-rbaYMA-rbaAMA-Unnamed_2
Caption: (chronological age analysis) and 253 (reproductive biological age analysis) potentially interacting trophectoderm-endometrial gene products (**Table S5**)  Table S5. Gene product interactions identified by GeneMANIA Cytoscape module between maternal (M) and fetal (F) products of chronological and reproductive biological maternal age,related to Figure 4 and STAR methods
Genes (74): ACAT2, AHNAK, AHNAK2, ANXA2, APLP2, APOL2, ARSB, ATP6V0A1, ATP6V1A, ATP6V1B2, ATP6V1C2, CACYBP, CBLC, CCR5, CD9, CEACAM1, CNDP2, COTL1, CTSB, DAB2, DBI, DYSF, ECHS1, EPB41, FABP3, FABP5, FCHO2, FTH1, FZD9, GPX4, HINT1, IFITM3, ITGB1BP1, LCP1, LGALS3, LIMA1, MDH1, MDH2, MYOF, NANS, NCKAP1L, NDRG2, PCK1, PDCD2, PEBP1, PPL, PRDX2, PSAT1, PSMA5, RAB3B, RALB, RGS11, S100A10, S100A11, S100A4, S100A6, S100P, SERPINA3, SERPINE1, SLC25A1, SLC30A1, SOD2, STOM, TAGLN2, THBS1, TKT, TOM1, TSPO, UBB, UFC1, VAMP8, WLS, WNT6, WNT7A

Column: mmc6.xlsx-rbaYMA-rbaAMA-Unnamed_6
Genes (132): A2M, ACAT2, AGTR1, AHNAK, AHNAK2, ANXA1, ANXA2, APLP2, APOL2, ARSB, ATP6V0A1, ATP6V1A, ATP6V1B1, ATP6V1B2, ATP6V1C2, CACYBP, CAPN3, CAPZA2, CASP4, CBLC, CCR5, CD9, CDH1, CEACAM1, CFTR, CNDP2, COTL1, CRYAB, CTSB, DAB2, DBI, DUSP23, DYSF, ECHS1, EGFR, ENO2, EPB41, ERBB2, ERBB3, ERRFI1, EZR, FABP3, FABP5, FCHO2, FKBP5, FTH1, FYN, FZD9, GLRX, GNG4, GPX4, GRB2, HINT1, IFITM3, ITGB1BP1, ITGB3, ITGB4, ITSN1, LCP1, LDHA, LGALS3, LIMA1, LRP2, LYN, MAP2K1, MDH1, MDH2, MPP3, MSN, MYOF, NAMPT, NANS, NCKAP1L, NDRG1, NDRG2, NTRK1, OPRK1, PCDH1, PCK1, PDCD2, PDGFRB, PEBP1, PIGR, PIK3R1, PLG, PPL, PPP2R1B, PRDX2, PSAT1, PSEN1, PSMA5, RAB11A, RAB3B, RALB, RGS11, RGS2, RHOU, RIPK3, RSU1, S100A10, S100A11, S100A4, S100A6, S100P, SERPINA3, SERPINE1, SLC25A1, SLC30A1, SMAD3, SOD2, SPP1, SRI, STAT3, STOM, SYK, TAGLN2, TGFBR2, TGM2, THBS1, TKT, TOM1, TSPO, UBB, UBE2L3, UFC1, VAMP8, VCAM1, WARS1, WLS, WNT6, WNT7A, YWHAH

Column: mmc6.xlsx-rbaYMA-rbaAMA-Unnamed_17
Genes (243): A2M, ACAT2, ACLY, ACSL4, ACVR1B, ACVR1C, ADCY1, AGTRAP, AHNAK, AIMP1, ANXA1, ANXA2, ANXA6, APLP2, ARSB, ASAH1, ATP1A1, ATP2B4, ATP5F1C, ATP5PB, ATP5PO, ATP6V0A1, ATP6V1A, ATP6V1B1, ATP6V1B2, BDKRB2, CA12, CACYBP, CALD1, CALM2, CAMK2B, CAPN3, CASP1, CASP4, CAST, CCL4, CCR5, CD2, CD200, CD274, CD53, CD55, CD9, CDH1, CFTR, CLEC3B, CNDP2, COL17A1, CP, CRYAB, CTDSPL, CTH, CTSB, DAB2, DAPK1, DBI, DPYSL2, DSC2, DSP, DSTN, DUSP23, DYSF, ECHS1, EDN1, EDNRB, EEF1E1, EGFR, ELANE, ELF3, EPB41, ERBB2, ERBB3, ERBB4, ERO1A, ETFA, ETFB, ETS2, EZR, F2, FABP3, FABP5, FASN, FCHO2, FKBP5, FN1, FTH1, FTL, FYN, FZD9, GALE, GNAI1, GNAS, GNB5, GNG4, GNS, GRB2, GRIA1, GUCY1B1, GZMA, HINT1, HLA-B, HOMER2, HRH1, HSP90AA1, HTR1D, HTR2A, IFITM3, IGFBP7, INSRR, ITGB1BP1, ITGB3, ITGB4, ITSN1, JAK1, JUP, KCND3, KCNH1, KDR, KRT18, KRT19, KRT8, LAMB1, LCK, LCP1, LDHA, LIMA1, LRP2, LRRFIP1, LYN, MAP2K1, MAPK14, MDH2, MET, MME, MST1R, MVK, MYD88, MYH11, MYL12A, MYL6B, MYOF, NAMPT, NANS, NDRG1, NDUFB4, NOS3, NQO1, NTRK1, OPRK1, PCK1, PDCD1, PDGFA, PDGFRB, PEBP1, PHLPP1, PIGR, PIK3CG, PIK3R1, PIM1, PKP3, PLA2G2A, PLG, PMM2, PNP, PPFIA2, PPL, PPME1, PPP1R13L, PPP2R1B, PRDX2, PRDX5, PRKAG2, PSAT1, PSEN1, PSMA2, PSMA5, PSMA7, PTGES3, PTGR1, PTN, PTP4A1, PYGL, RAB11A, RAB3B, RAB9A, RALB, RGS11, RGS2, RHOBTB3, RHOU, S100A10, S100A11, S100A14, S100A6, S100P, SCIN, SELENOP, SERPINA3, SERPINE1, SFN, SGK1, SH3GLB2, SLC12A7, SLC25A1, SLC30A1, SLC38A2, SMAD3, SNX5, SOD2, SOS1, SPHK1, SPTBN1, STAT3, STOM, STYK1, SUCLG1, SYK, TAGLN2, TALDO1, TGFBR2, TGM2, THBS1, TJP1, TKT, TNIK, TOM1, TPM4, TPT1, TRIM27, TSPO, TUBA1A, TUBA1B, TUBB6, UBB, UCHL3, UFC1, VAMP8, VCAM1, VEGFA, WARS1, WLS, WNT7A, YWHAH

Column: mmc4.xlsx-rbaYMA-rbaAMA-Unnamed_1
Caption: cohorts revealed 1,129 DE transcripts with 655 being significantly upregulated in the rba-YMA cohort (**Table S3**)  Table S3. Differentially expressed gene transcripts between young reproductive biological maternal age (rba-YMA) and advanced reproductive biological maternal age (rba-AMA) group,related to Figures 2 and 3(A) Transcripts significantly higher expressed in the rba-YMA group.(B) Transcripts significantly higher expressed in the rba-AMA group
Genes (241): ABCA7, ABCG2, ACAT2, ACKR2, ACLY, ACOX1, ACSS2, ADK, ANAPC11, ANP32E, ANXA6, ANXA8L1, ARHGAP10, ARHGAP18, ARHGAP29, ASAH1, ATP5F1C, ATP5F1D, ATP5MC1, ATP5MC3, ATP5PB, ATP5PO, ATP6V1B1, BABAM1, BOLA3, BTF3, BTG1, C11orf52, C4BPB, CA12, CACYBP, CALD1, CALM2, CAST, CD24, CD274, CD53, CDK6, CDKN2D, CDKN3, CDX1, CDX2, CDYL2, CISD1, CNDP2, COBLL1, COX5A, COX6B1, COX7B2, CTDSPL, CTTNBP2, CYB5A, CYB5B, CYC1, CYP11A1, CYP51A1, DAB2, DBI, DCXR, DDIT4L, DHCR7, DSTN, DYSF, EBP, ECHS1, EEF1E1, ELOVL6, ERG28, ETFA, FABP3, FABP5, FASN, FDFT1, FDPS, FKBP3, FNBP1L, FRMD4A, FTL, GAB2, GABARAP, GALNT10, GATA2, GDPD3, GGCT, GM2A, GMNN, GNAS, GRHL1, GRHPR, GTF2A2, HAND1, HAPLN1, HEBP1, HINT1, HMGCS1, HOATZ, HSD17B1, HSD17B7, HSP90AA1, HSPB8, IBTK, IDI1, IFITM1, IFITM2, IFITM3, IFT25, INSIG1, ITGB1BP1, JCAD, KHDRBS3, KRT18, KRT19, KRT8, LARP1, LCP1, LDLR, LRP2, LRRFIP1, MCCC1, MCEE, MDH2, MGLL, MGST1, MICAL2, MKNK2, MMAB, MSMO1, MTHFD1L, MVD, MVK, MYL6B, NANS, NAP1L1, NCMAP, NDRG2, NDUFB4, NDUFB5, NDUFS3, NDUFV2, NDUFV3, NENF, NQO1, NR2F2, NR6A1, OAZ1, ODAM, PALLD, PAXX, PCLAF, PDCD2, PDXK, PEBP1, PEX11A, PIBF1, PID1, PKP3, PLAC8, PLEKHF1, PLGRKT, POLD2, PPME1, PPP1R13L, PRDX2, PRDX5, PSMA2, PSMA5, PSMA7, PTGES3, PTGR1, PTN, PWP1, PWWP2B, QPRT, RAB11A, RAB25, RAB31, RAB36, RAB3B, RALBP1, RASGRP2, RASSF2, RBBP8NL, RBIS, RFK, RGCC, RGS13, RHOBTB3, RPAIN, S100A10, S100A13, SCARB1, SCIN, SELENOP, SETD3, SH2D4A, SH3BP5, SH3GLB2, SH3RF2, SLC13A3, SLC15A2, SLC1A3, SLC25A1, SNTB1, SNX5, SP6, SQLE, STARD10, STARD4, STK10, STYX, SUCLG1, SUN3, TAGLN2, TALDO1, TBC1D1, TIPIN, TKT, TMEM256, TMEM54, TMEM97, TMPRSS2, TNIK, TPD52L1, TPM4, TRIML1, TRMT10C, TSPAN15, TUBA1B, UBB, UBE2J1, UCHL3, UFC1, UFD1, UQCR11, WLS, WNT7A, XAGE2, ZFAND6, ZNF440, ZNF695, ZNF878

Column: mmc4.xlsx-rbaYMA-rbaAMA-Unnamed_7
Genes (201): ACOT11, ADCK2, ADORA2B, AKIRIN2, ANKRD55, ARGFX, ARL8B, ASH2L, ATF4, ATG2A, ATG3, BAK1, BECN2, BIK, BRAP, BRD3, BRDT, BRWD3, BTRC, CACHD1, CACNB3, CASQ1, CAVIN3, CBR3, CCNA1, CCPG1, CD82, CFAP92, CHRNA5, CHST12, CHST2, CHST8, CLEC2L, CRELD1, CXCL16, CYB561, CYP1B1, DDIT3, DDX4, DEPTOR, DGAT2, DMRTB1, DSCAML1, DTX3L, DUXB, EEIG2, ENTPD6, EPHX1, EPPK1, EXOSC6, F11R, FAM124A, FAM124B, FAM151A, FAM162B, FAM234A, FANCE, FBXL20, FEM1B, FERMT2, FKBP11, FNBP1, FNIP2, FOXI3, FRAT2, GABARAPL1, GATA6, GDPD2, GEMIN7, GK, GLUD1, GLUL, GOLGA7B, GOSR1, GPR176, GRN, H1-0, HDGFL1, HILPDA, HLA-F, HOMER2, HSPB1, HYOU1, IFT81, IL6R, IMPDH1, INKA2, IRGQ, ITLN2, JMY, KANK1, KLHL27, LARP1B, LARP6, LDLRAP1, LHX2, LPAR1, MAFG, MAP4K4, MAP7D3, MCL1, MFN1, MFSD2A, MKRN1, MLEC, MSH6, MSN, MTFR1, MTMR12, MTMR14, MTNAP1, MYCL, NACC2, NATD1, NEFL, NETO2, NGEF, NHSL2, OPTN, OVOL2, PABIR3, PFKFB3, PI4KB, PIM1, PLCD1, PLCL2, PLD3, PLLP, PLPP1, PLPP2, PMAIP1, PPARGC1B, PPP1R15A, PPP1R26, PRAMEF17, PRAMEF20, PRAMEF5, PRAMEF6, PROSER2, RAB42, RAB43, RB1CC1, RCBTB1, RNASE10, RNF19B, RSPH10B, RSPH10B2, RSPRY1, SAMD8, SEPTIN11, SERPINE1, SESN2, SFTPD, SGCB, SIL1, SIMC1, SLC25A12, SLC35E4, SLC66A2, SLC6A8, SNAP47, SNAPC3, SOX15, SPATA2, SPINK5, SPPL3, SPSB2, ST3GAL2, STAT3, TBC1D23, TCHP, TENT5B, TIAM2, TLE5, TMBIM1, TMEM101, TMEM51, TMEM92, TNFAIP1, TNFSF9, TOPORS, TRIM60, TRIM61, TSPAN9, TTC39C, UACA, UBASH3B, UBE4B, UBTD1, USP7, WDR45, WNK3, WNT9A, YIPF4, ZDHHC9, ZFAND5, ZFYVE1, ZMYM1, ZNF350, ZNF600, ZP3

Column: mmc3.xlsx-YMA-AMA-Unnamed_1
Caption: genes transcripts that were more highly expressed in the YMA and AMA cohorts, respectively (**Table S2**)  Table S2. Differentially expressed trophectoderm transcripts between YMA and AMA groups,related to Figures 2 and 3(A) Transcripts significantly higher expressed in the YMA group.(B) Transcripts significantly higher expressed in the AMA group
Genes (231): ABCG2, ACAT2, ACKR2, ACSL6, ADORA2B, AKIRIN2, ANKRD55, ANP32E, ANXA2, ANXA8, ANXA8L1, ARGFX, ARHGAP10, ARL11, ARL8B, ATP2A2, ATP6V1B1, BAK1, BIK, BRAP, BTRC, CA12, CACHD1, CACNB3, CACYBP, CALD1, CASQ1, CCDC141, CCDC148, CCDC3, CCPG1, CD24, CDK6, CDKN3, CDYL2, CHCHD1, CHST12, CPT1B, CRELD1, CTTNBP2, CYC1, CYP11A1, DAB2, DBI, DEPTOR, DGUOK, DIS3L, DPF3, DYSF, ECHS1, EDARADD, EEIG2, EPPK1, EXOSC6, F2RL1, FAAH, FABP3, FABP5, FAHD1, FAM174B, FAM219B, FAM234A, FBXL20, FDFT1, FDPS, FEM1B, FGF13, FNBP1, FNIP2, FOXO1, FRAT2, GAB2, GABARAPL1, GAGE12C, GAGE12D, GAGE12E, GAGE12F, GAGE12G, GALNT10, GATA2, GATA6, GDPD3, GJB5, GLUD1, GLUL, GOLGA7B, GOSR1, GPCPD1, GPR176, GPX4, HDGFL1, HINT1, HMGCS1, HNF4A, HSD17B1, HSD17B7, HSH2D, HSPB8, HVCN1, IBTK, IFITM1, IFITM2, IFITM3, IFT22, IFT25, IL6R, IRGQ, JCAD, JMY, KHDRBS3, KLHL11, LARP1B, LCP1, LDLRAP1, LETM1, LHX2, LRP2, LRRFIP1, LY9, MAP7D3, MCL1, MDH1, MDH2, MFSD2A, MGLL, MSH5, MTFR1, MTMR14, MTNAP1, MVD, MYCL, MYL7, NANS, NATD1, NCMAP, NDRG2, NEFL, NEK6, NETO2, NHSL2, NLRP11, NPHP1, NR2F2, NR3C1, OAF, ODAM, OPTN, PABIR3, PALLD, PDCD2, PEBP1, PI4KB, PIM1, PLAC8, PLEKHF1, PLPP1, PLPP2, POGLUT3, PRAMEF5, PRDX2, PRICKLE1, PSMA5, PTGR1, PWWP2B, QPRT, RAB20, RAB31, RAB3B, RAB3D, RAB40B, RALGPS2, RASGEF1A, RASSF2, RGCC, RGS13, RPL9, S1PR3, SAMD8, SDF4, SDR16C5, SFTPD, SLC1A3, SLC25A1, SLC25A12, SLC35E4, SLC6A8, SNTB1, SPATA2, SPINK5, SPSB2, ST3GAL2, STARD10, SUN3, SYT14, TAGLN2, TANC2, TBC1D23, TENT4A, TENT5B, TIPIN, TKT, TLE5, TMEFF1, TMEM256, TMEM51, TMEM54, TMPRSS2, TNFRSF8, TNFSF9, TRAF3IP2, TRIML1, TRIP6, TSPAN15, TTC39B, UBB, UBE2L3, UBE2T, UBE4B, UFC1, ULK2, USP16, USP7, WLS, WNT6, WNT7A, XAGE2, YBX2, YIPF4, ZFAND5, ZNF490, ZNF711

Column: mmc3.xlsx-YMA-AMA-Unnamed_6
Genes (107): ACKR2, ADM, ANP32E, ANXA8, ANXA8L1, ARHGAP10, ARL11, BABAM1, BAK1, BRAP, CA12, CALD1, CCDC141, CCDC3, CD24, CDK6, CDYL2, CFAP92, DAB2, DBI, DEPTOR, DESI1, DGUOK, DPF3, DYSF, EDARADD, EOLA1, EPPK1, FABP3, FABP5, FBXO44, FDPS, FIGN, FRAT2, GAB2, GABARAPL1, GALNT10, GATA2, GOSR1, GPX4, HINT1, HMGCS1, HSPB8, IBTK, IFITM1, IFITM2, IFITM3, IFT25, JCAD, JMY, KCNK1, KDM7A, KHDRBS3, KLHL11, LCP1, LRP2, LY9, LYPLAL1, MFSD2A, MKRN1, MYL7, NCMAP, NDRG2, NR2F2, ODAM, PALLD, PEBP1, PI4KB, PIM1, PLAC8, PLEKHF1, POGLUT3, PRDX2, PRICKLE1, PTGR1, RAB31, RAB3B, RASSF2, RGCC, RGS13, RGS16, RUFY1, SERF1B, SLC1A3, SLC25A1, SLC4A1AP, SLC6A8, SNTB1, SOCS1, STARD10, TMEM14B, TMEM54, TMPRSS13, TMPRSS2, TRAF3IP2, TRIML1, TTC3, TTN, UBE2L3, UBE4B, USF1, USP7, WLS, XAGE2, ZFAND5, ZNF440, ZNF592
